Gene lists read by software from the paper's tables and supplementary files (Rummagene). Names were converted to human gene symbols, whatever the organism studied; row order is not kept.

Genes (9): YTHDF1, YTHDC1, WTAP, HNRNPC, ALKBH5, METTL3, METTL14, FTO, YTHDF2
Column: fncel-15-671932.nxml--Related_proteins
Caption: Alzheimer’s disease, Parkinson’s disease, glioblastoma, schizophrenia, depression, transient focal ischemia, and traumatic brain injury (**Table 2**)  m6A machinery proteins in neurological diseasesMETTL3FTOUnknownALKBH5YTHDF1YTHDF2HNRNPCMETTL14WTAPYTHDC1

Paper: PMC8170084
